Paper: PMC4467204
Source: Rummagene, which extracts columns of genes from supplementary tables. Genes are given as human symbols even where the study used another organism, and not in the table's order.

Column: jcnsd-7-2015-015.pdf-2-Gene
Genes (20): AGTPBP1, ARHGAP24, BCL10, CSGALNACT2, CYLD, CYRIA, DMXL2, HSPBAP1, KDM7A, NAMPT, NFIL3, PIGA, RASGEF1B, RLIM, SSH2, STK17B, STX11, TMEM170B, WIPF1, ZBTB24

Column: jcnsd-7-2015-015.pdf-11-Unnamed_8; jcnsd-7-2015-015.pdf-11-Unnamed_9
Genes (7): ALS2, APP, FUS, PAF1, PSEN2, SETX, SPG11
